Paper: PMC4441050
Gene lists read by software from the paper's tables and supplementary files (Rummagene). Names were converted to human gene symbols, whatever the organism studied; row order is not kept.

Column: supp_29.10.1018_Supplemental_Table_S3.xlsx-Winter_Hypoxia_Upregulated-WINTER_HYPOXIA_UP
Caption: Supplemental Material
Genes (90): ADORA2B, ALDOA, ANGPTL4, ANKRD37, ANKRD9, ANLN, B4GALT2, BCAR1, BMS1, BNIP3, CA12, CA9, CDC50B, CDCA4, CLMB, CNIH4, COL4A5, CORO1C, COXFA4L2, CXCL8, DPM2, ECE2, EIF2S1, GAPDH, GMFB, GPN3, GSS, HAUS2, HES2, HILPDA, HOMER1, IGF2BP2, KCTD11, KRT17, LDHA, LDLR, METTL22, MIF, MNAT1, MRGBP, MRPL14, MTX1, NDRG1, NME1, NTMT1, NUDT15, P4HA1, PDZD11, PEDS1, PFKFB4, PGAM1, PGF, PGK1, PLAU, PLEKHG3, PPARD, PPP4R1, PSMA7, PSMB7, PSMD2, PTGFRN, PVR, PYGL, RAN, RHOC, RNF24, RNPS1, RUVBL2, S100A10, S100A3, SLC16A1, SLC2A1, SLC6A8, SLCO1B3, SLIRP, SNX24, TANC2, TEAD4, TFAP2C, TMTC3, TNS4, TPBG, TPD52L2, TPI1, TRMT5, TUBB4B, VAPB, VEGFA, VEZT, XPO5

Column: supp_29.10.1018_Supplemental_Table_S3.xlsx-Winter_Hypoxia_Upregulated-WINTER_HYPOXIA_UP_SYNONYM
Caption: Supplemental Material
Genes (5): AK4, GEMIN2, METTL22, SLIRP, TUBB4B

Column: supp_29.10.1018_Supplemental_Table_S3.xlsx-Winter_Hypoxia_Downregulated-WINTER_HYPOXIA_DOWN
Caption: Supplemental Material
Genes (50): ANKRD44, ARHGAP15, ARHGAP45, ARHGEF6, ARL6IP5, ATM, ATP8A1, BCL2, CCL19, CD28, CD48, CD79A, CELF2, CHPT1, DOCK2, ENPP2, EVI2A, EVI2B, FBLN5, FLI1, FRZB, GIMAP1, GIMAP7, GYPC, HLA-DOB, ICAM2, IKZF1, IL16, INPP5D, IRAG2, IRF8, ISCU, ITM2A, KLHDC1, LMO2, PARM1, PBXIP1, PTPRC, RESF1, RGS5, RHOH, RIPOR2, RUBCNL, SLC25A20, SYNE1, SYNPO2, SYNRG, TLR7, TRAPPC10, ZSCAN18

Column: supp_29.10.1018_Supplemental_Table_S2.xlsx-Sheet1-gene
Caption: Supplemental Material
Genes (7): ACKR1, ATP1A2, CCT3, CKS1B, FCER1A, IQGAP3, NUF2
